Paper: PMC4310495
Gene lists read by software from the paper's tables and supplementary files (Rummagene). Names were converted to human gene symbols, whatever the organism studied; row order is not kept.

Column: TSWJ2014-547154.nxml--Gene
Caption: genes, each being displayed by white to black ellipses of modulating intensities shown in **Table 2**  Expression profiles of genes in colorectal cancer, retrieved from UniGeneRFFLAPCFZD1FZD5FZD10SFRP1KRASRAF1ACVR2ASMAD2SMAD3PDGFRASMAD4BCL2NRASSOX9PRICKLE2AXIN1METAXIN2TCF7L2CCND1MLH3TP53PTENEPCAMPOLECDH1CDKN2ATGFBR1TGFBR2DCCIGF2FAM123B
Genes (34): ACVR2A AMER1 APC AXIN1 AXIN2 BCL2 CCND1 CDH1 CDKN2A DCC EPCAM FZD1 FZD10 FZD5 IGF2 KRAS MET MLH3 NRAS PDGFRA POLE PRICKLE2 PTEN RAF1 RFFL SFRP1 SMAD2 SMAD3 SMAD4 SOX9 TCF7L2 TGFBR1 TGFBR2 TP53
